Gene lists read by software from the paper's tables and supplementary files (Rummagene). Names were converted to human gene symbols, whatever the organism studied; row order is not kept.

Genes (9): ABCG2, CNIH2, CUX2, GCKR, NIPAL1, SHLD2, SLC17A1, SLC22A12, SLC2A9
Column: annrheumdis-2016-209632.nxml--Unnamed_4
Caption: populations for all gout revealed a significant association with rs7903456 of FAM35A (pmeta=9.72×10−3; OR=1.17) (**table 2**)  Replication study of all gout for five discovered loci in Caucasian and NZ Polynesian sample setsFrequency of A1ControlsNIPAL1SLC17A1HIST1H2BF-HIST1H4EFAM35ASLC22A12

Paper: PMC5530361
